Source: Rummagene, which extracts columns of genes from supplementary tables. Genes are given as human symbols even where the study used another organism, and not in the table's order.

Genes (89): ABHD17A ARL4A ARMCX3 ARRB2 BOD1L1 BRI3 C1GALT1 CD55 CD69 CPNE3 CREM CTSA CXADR DAPL1 DHCR24 DHX36 DNAJC15 DTD1 DUSP1 DUSP2 ECH1 EIF1AX FIBP FOS GSTP1 HDGF HOOK2 HSPA5 IRAK4 JUND KANSL1 KCTD10 KLF4 KPNA3 KRT17 LTB4R MACROH2A1 MAP3K8 MBD2 MDH1 MLF2 MRPS10 NEU1 NR4A1 NR4A2 NT5C NUDT2 PER1 POMP PPP6R2 PRXL2C PTPRC RGS2 RHBDD2 RNF125 RORA RPP30 RRP7A RTN4 SAMSN1 SARAF SEC61B SLC4A7 SOCS3 SPCS3 SPINT2 SRGN STAT2 STAT4 TAF7 TBC1D4 TC2N TENT5C TIMM13 TIPARP TRAPPC12 TRIM29 TUBB6 U2AF2 UBE2S UQCRC2 USP15 USP36 USP8 VCP VSIR YBX3 YWHAQ ZNF331
Column: Table2.xls-Supplementary_Table_2-upregulated_DEGs_of_T_cell_logFC_0_3
Caption: Click here for additional data file

Genes (1698): AAGAB ABCA1 ABCA12 ABCA2 ABCB9 ABCC1 ABCC5 ABCG1 ABHD14B ABI3 ABI3BP ABL2 ABLIM1 ABLIM3 ABR ABTB1 ABTB2 ABTB3 ACACB ACAD10 ACAD8 ACADM ACAP2 ACAP3 ACBD4 ACER1 ACER3 ACHE ACKR2 ACKR4 ACO1 ACOT1 ACOX2 ACOX3 ACOXL ACP3 ACP7 ACSBG1 ACSF2 ACSL1 ACSL4 ACSL5 ACSS2 ACVR2A ACYP1 ADAM15 ADAM8 ADAM9 ADAMTS1 ADAMTS14 ADAMTSL4 ADAMTSL5 ADARB1 ADD1 ADD3 ADGRA3 ADGRF4 ADGRG6 ADGRL2 ADH1A ADRB2 AEBP2 AFAP1L2 AFF1 AFF4 AGAP3 AGFG2 AGO1 AGO4 AGPAT4 AGRN AHCYL2 AHNAK AHR AJUBA AK1 AKAP10 AKAP13 AKAP8L ALAD ALCAM ALDH1A1 ALDH2 ALDH3A1 ALDH3A2 ALDH3B2 ALDH4A1 ALDH6A1 ALOX12 ALOX12B ALOXE3 ALS2CL AMBRA1 AMOTL1 AMOTL2 ANGPTL2 ANGPTL7 ANKRD11 ANKRD29 ANKRD35 ANKRD40 ANKRD50 ANO6 ANO9 ANTXR1 ANTXR2 ANXA6 ANXA8 AP1B1 APCDD1 APH1B APP APPL2 AQP3 ARAP1 ARAP2 ARF3 ARG2 ARHGAP12 ARHGAP18 ARHGAP23 ARHGAP24 ARHGAP29 ARHGAP32 ARHGAP39 ARHGAP42 ARHGAP44 ARHGEF10 ARHGEF11 ARHGEF12 ARHGEF18 ARHGEF19 ARHGEF26 ARHGEF28 ARHGEF3 ARHGEF37 ARHGEF5 ARID1A ARID1B ARID2 ARID4A ARID5B ARL13B ARL4A ARL4C ARL4D ARMC5 ARMCX1 ARMCX3 ARRB1 ARRDC1 ARRDC3 ARSA ARSB ARVCF ASAP2 ASCL2 ASH1L ASPN ASPNAT ATF3 ATF7 ATF7IP ATOSA ATOSB ATP10B ATP11A ATP2B4 ATP6V0E2 ATP7A ATP8B2 ATP9A ATRN ATRNL1 ATXN2 ATXN7 AUTS2 AVL9 AVPR1A AXIN2 AXL BAIAP2 BAIAP2L1 BAZ2B BBOX1 BBS2 BBS9 BCAR1 BCAR3 BCL11B BCL2L14 BCL6 BCL9L BICD2 BICDL2 BICRAL BLTP3A BMAL1 BMP1 BMP2 BMP3 BMP4 BNC1 BOK BPIFC BRD1 BRD4 BRF1 BSDC1 BTBD2 BTBD3 BTBD7 BTBD9 BTG1 BTG2 BTG3 C1QTNF1 C2CD2 C2CD3 C2CD4B CABLES1 CABLES2 CACHD1 CACNB3 CAMK1 CAMK1D CAMK2D CAMKK1 CAMSAP1 CAMSAP2 CAMSAP3 CAMTA2 CANT1 CAPNS2 CAPSL CARD10 CARD14 CARHSP1 CASC3 CASKIN2 CASP9 CASZ1 CAT CAV1 CBLB CBS CBX2 CCDC120 CCDC149 CCDC3 CCDC80 CCDC85B CCDC88C CCDC9 CCHCR1 CCN1 CCN2 CCND1 CCND2 CCNG2 CCNI CCNL1 CD109 CD36 CD82 CD99L2 CDC42EP1 CDH1 CDH13 CDH4 CDK19 CDKN2C CDR2 CDS1 CDS2 CDSN CECR2 CELSR1 CELSR2 CENPB CEP120 CEP170B CERK CERS4 CERS6 CGN CHD2 CHD6 CHD7 CHDH CHMP4C CHP1 CHST12 CHST15 CHST3 CIART CIB2 CIDEA CIRBP CISH CITED4 CLASP1 CLASP2 CLDN1 CLDN23 CLDN8 CLIC3 CLIP1 CLIP4 CLMP CLN6 CLOCK CLSTN1 CLU CMIP CNIH2 CNKSR1 CNKSR3 CNN3 CNNM3 CNOT4 CNST COBL COBLL1 COL16A1 COL17A1 COL18A1 COL4A2 COL4A5 COL4A6 COL6A1 COL7A1 COPZ2 CORO7 CPA4 CPD CPEB2 CPM CPT1A CPXM2 CRACR2B CRAT CREBBP CREBRF CRIM1 CRKL CRLF1 CRTC1 CRY1 CRY2 CRYAB CRYBG3 CRYL1 CSAD CSPG4 CSRNP1 CTDSP2 CTDSPL CTF1 CTNNAL1 CTNNBIP1 CTNND1 CTNS CTSF CTSL CTTNBP2 CUEDC1 CUL7 CX3CL1 CXCL14 CYB5R3 CYFIP2 CYP1A1 CYP1B1 CYP27A1 CYP2S1 CYP2W1 CYP39A1 CYP4B1 CYSLTR1 CYTH1 CYTH3 CYTL1 DAAM1 DAB1 DAB2IP DAG1 DAGLB DAPK2 DAPL1 DBP DBT DCAF5 DCP1A DCUN1D3 DDB1 DDHD2 DDR1 DDX6 DEAF1 DECR1 DENND2C DENND4C DGAT2 DGCR2 DGKA DGKD DGUOK DHCR24 DHRS3 DHX57 DIDO1 DIP2A DIP2B DKK3 DKKL1 DLG2 DLG3 DLK2 DLL1 DLX3 DMPK DMXL1 DNAJA4 DNAJB1 DNAJB2 DNAJB4 DNAJC14 DNASE1L1 DNASE1L3 DNASE2 DOCK1 DOCK8 DOCK9 DOK4 DOP1B DPYSL3 DSC3 DSG2 DSP DST DSTYK DTX2 DUSP1 DUSP22 DUSP5 DUSP8 DVL2 DVL3 DYNC1H1 DYNC1LI2 DYRK1B DZIP1L ECE1 ECM1 EDARADD EDEM3 EEF1AKMT2 EEF2K EFEMP1 EFNA1 EFNA3 EFNA4 EFNB1 EFNB2 EFS EGFL6 EGR1 EGR2 EHD2 EHD4 EHHADH ELF1 ELF4 ELK4 ELL3 ELMOD1 ELOVL3 ELOVL6 EMC1 EMC9 EML1 EML3 EMP1 EMP2 ENDOD1 ENOX2 ENTPD2 ENTREP1 EP300 EP400 EPG5 EPHA1 EPHB3 EPHB6 EPN2 EPN3 EPPK1 EPS8L1 EPS8L2 ERBB2 ERBIN ERLIN2 ERMP1 ERRFI1 ESRP1 ESYT1 ESYT2 ESYT3 ETS1 ETS2 EVI5L EVPL EXOC6B EXPH5 EXTL3 EZH1 EZR F2R F2RL1 F3 FA2H FAM107B FAM110A FAM110B FAM110C FAM117A FAM120B FAM135A FAM13B FAM168B FAM180A FAM20B FAM219B FAM234A FAM25C FAM53B FAM76A FAM81A FAR2 FASN FAT1 FBRSL1 FBXO32 FBXO33 FBXO45 FBXO9 FBXW7 FCGBP FCGRT FCHO2 FCSK FEM1C FGD4 FGF13 FGFR2 FHDC1 FHIP1A FHIP2A FICD FKBP5 FKBP9 FLG2 FLRT3 FMO5 FN3KRP FNDC3B FNDC9 FOS FOSB FOSL1 FOXC1 FOXJ2 FOXJ3 FOXN1 FOXN3 FOXO1 FOXP1 FOXQ1 FRAT2 FREM2 FRMD4A FRMD4B FRMD6 FRMPD1 FRS2 FRY FRYL FUT1 FUT2 FUT8 FXR2 FXYD6 FYCO1 FZD1 FZD6 FZD7 GAB1 GADD45A GAL3ST1 GAL3ST4 GALNT1 GALNT2 GALNT7 GAMT GAN GAPVD1 GAS2L1 GAS6 GAS7 GATA3 GATA6 GBF1 GCAT GCC1 GCNT2 GDI1 GDPD2 GEM GFOD1 GGCX GGTA1 GJB3 GJB4 GJB5 GK5 GLCE GLDC GLG1 GLI3 GLTP GLUD1 GNA13 GNAI1 GNPTAB GNS GOLGA4 GOLGB1 GOLIM4 GPAM GPATCH8 GPBP1L1 GPC3 GPD1L GPNMB GPR107 GPR155 GPR157 GPR161 GPT GRAMD1C GRAMD2A GRAMD4 GRHL1 GRHL2 GSE1 GSK3B GSN GSTA2 GSTK1 GSTM1 GSTM2 GUCA2A HACE1 HAL HDAC10 HDAC5 HEATR5B HEBP2 HECA HECTD1 HEPH HERC2 HERPUD2 HIF1AN HIPK2 HIVEP1 HIVEP2 HIVEP3 HLCS HLF HMGCS2 HNMT HNRNPH3 HOMER2 HOPX HP1BP3 HPS5 HR HS3ST6 HSD17B13 HSD17B4 HSD17B7 HSD3B7 HSDL1 HSPA12A HSPA2 HSPB1 HSPB8 HTRA1 HYAL1 ICMT ID2 ID4 IER2 IFFO2 IFNLR1 IFT140 IFT172 IFT80 IGFBP3 IGFBP6 IGSF9 IKBKG IKZF2 IKZF5 IL17RA IL17RB IL1R2 IL20RA IL20RB IL33 IL34 IL6R IL6ST ILK INF2 ING5 INPP5A INPP5K INTS6L IPMK IPO13 IQGAP1 IRF2BP2 IRS1 IRS2 IRX4 ISM1 ITGA3 ITGA6 ITGAV ITGB4 ITGB5 ITIH5 ITPKB ITPKC ITPR3 ITPRIP ITPRIPL2 IVD IVNS1ABP JADE1 JAG2 JAK2 JARID2 JUN JUNB JUND JUP KANK1 KANSL1 KAT6A KAT6B KAZALD1 KCNJ15 KCNJ16 KCTD12 KCTD15 KCTD2 KDM1B KDM2A KDM4C KDM5B KHNYN KIDINS220 KIF13A KIF13B KIF16B KIF1B KIF21A KIFC3 KLC3 KLF10 KLF11 KLF13 KLF15 KLF16 KLF2 KLF3 KLF4 KLF6 KLF9 KLHDC1 KLHL17 KLHL20 KLHL26 KLHL28 KLHL5 KLHL8 KLK5 KLRG2 KMT2C KMT2E KPRP KRABD3 KRT10 KRT15 KRT2 KRT23 KRT24 KRT32 KRT77 KRT78 KRT79 KRT80 L1CAM LAMA3 LAMA5 LAMB1 LAMB2 LAMB3 LAMC1 LAMC2 LATS1 LATS2 LCE1C LDLR LDLRAD3 LEFTY1 LFNG LGALS3 LGALSL LGR4 LGR6 LIFR LIMD1 LIME1 LMAN2L LMO4 LMO7 LMTK2 LNPEP LONRF1 LPCAT2 LRCH4 LRIG1 LRIG2 LRIG3 LRP1 LRP4 LRP6 LRRC20 LRRC45 LRRC58 LRRC71 LRRC8B LRRC8E LRRK1 LTBP3 LTBP4 LY6D LY6G6C LYPD6 LYPD6B LYSMD1 LYSMD3 LZTS2 MACF1 MADD MAF MAFB MAFF MAFK MAGED2 MAGI1 MAML3 MAN1C1 MAN2A2 MANBA MAP2 MAP2K6 MAP2K7 MAP3K1 MAP3K2 MAP3K3 MAP3K4 MAP3K8 MAP4 MAP4K2 MAP4K3 MAP6 MAP7 MAPKBP1 MAPRE2 MAPRE3 MARCKS MARVELD3 MAS1 MAST4 MASTL MAT1A MBNL3 MBOAT1 MBOAT7 MC1R MCAT MCCC2 MDC1 MDFI MED15 MED16 MED24 MEF2C MEGF9 MEI4 MEIS3 MET METTL25B METTL9 MFAP5 MFSD2B MGAM MGLL MGMT MICAL1 MICAL2 MICAL3 MICALL2 MICU1 MICU3 MID1 MIDEAS MILR1 MINPP1 MLLT3 MLPH MLYCD MMAB MME MMP16 MMP17 MMP21 MMP8 MOB2 MORC1 MPPED2 MRC2 MREG MROH8 MSL3 MTA2 MTCL1 MTMR12 MTMR14 MTMR2 MTMR6 MTMR9 MTUS2 MTX1 MUC2 MYCBP2 MYH2 MYO16 MYO1G MYO5C MYO7B MYOC MYOM1 N4BP3 NADK2 NAV1 NCAM1 NCOA3 NCOA4 NCOA5 NCR1 NCS1 NDFIP2 NDRG1 NDST3 NECAB2 NEDD8 NEDD9 NEFL NES NETO2 NEURL3 NFATC2 NFATC2IP NFE2 NFE2L3 NFIC NFIX NFKB1 NFKB2 NFS1 NGFR NGLY1 NHP2 NIBAN2 NICN1 NINJ2 NIPAL3 NIT2 NKIRAS1 NOB1 NOTCH4 NOTO NPAS4 NPC1L1 NPC2 NPM1 NPPB NR1H2 NR1H3 NR2E1 NR4A1 NR4A3 NR5A1 NRAP NRDC NRIP3 NSL1 NTAN1 NTHL1 NTS NUB1 NUBP1 NUDT19 NUMBL NUP107 NUP133 NXT1 OBI1 OCM OCRL ODAM OIP5 OLFM3 OPN1MW OPN1SW ORAI3 OSBP2 OSBPL3 OSBPL6 OSBPL7 OSCP1 OSM OTOS OTUD4 OXA1L P2RX2 P2RY12 P3H2 P3H4 PACSIN1 PAK1IP1 PAK6 PAM16 PAPLN PAPOLB PAQR5 PAQR6 PAQR7 PAQR9 PARD6A PARD6B PARG PCBD2 PCCB PCDH11X PCDH9 PCNA PCNP PCNX2 PCNX3 PCOLCE PCSK9 PCYT2 PDCL2 PDE6A PDGFD PDGFRA PDK4 PDLIM2 PDLIM4 PDLIM7 PDPK1 PDS5A PDZD4 PEAK1 PELO PER3 PES1 PET100 PFKFB4 PFN1 PFN4 PGAP3 PHF19 PHF20L1 PHF21A PHKG1 PHLDB3 PHLPP1 PHOSPHO1 PHOX2A PHYKPL PIBF1 PIF1 PIGK PIGX PIK3C2G PIK3CA PIK3CG PIK3R3 PIK3R4 PIK3R6 PIM3 PINX1 PIP4P2 PIPOX PITPNA PKD1L2 PKD1L3 PKD2L2 PKIG PKP3 PLA1A PLA2G1B PLA2G2A PLA2G4A PLA2G4C PLA2G6 PLAA PLAT PLCB2 PLCE1 PLCH1 PLD4 PLD5 PLEK2 PLEKHA3 PLEKHG2 PLEKHG5 PLEKHH1 PLEKHM1 PLEKHO2 PLOD3 PLPP4 PLSCR1 PLSCR5 PLTP PLXNA1 PLXNA2 PLXNA3 PLXNA4 PLXNB3 PMM2 PMPCB POFUT2 POGK POGZ POLH POLL POLR2C PORCN POU3F2 POU3F3 PP2D1 PPARG PPIA PPL PPM1B PPP1R14A PPP1R14B PPP1R16B PPWD1 PPY PRDM5 PRICKLE4 PRKACB PRKAG2 PRKCE PRKCG PRKCSH PRKN PRM2 PROCA1 PRPF6 PRPH2 PRRG1 PRSS8 PRTN3 PRXL2A PRXL2B PSAT1 PSCA PSEN1 PSMA2 PTGES2 PTK2B PTOV1 PTP4A1 PTPN18 PTPN2 PTPN23 PTPN9 PTPRG PTPRH PTRH2 PTX4 PURA PWP1 PYGM PYGO1 PYHIN1 QTRT2 R3HDML RAB11FIP2 RAB28 RAB2A RAB32 RAB4A RAB6A RABEPK RABGEF1 RAD1 RALA RANBP1 RANBP2 RAPGEF4 RAPGEF6 RAPSN RARG RARRES2 RARS1 RASAL1 RASEF RASGRF1 RASGRP3 RASSF5 RASSF7 RBBP4 RBM11 RBM38 RBMX RCAN3 RCVRN RDH11 RDX RELN RERGL RESP18 RETREG2 RFLNB RFX4 RGP1 RGR RHBDD3 RHOBTB2 RHOBTB3 RIDA RIF1 RIIAD1 RIPPLY2 RIT2 RNF103 RNF111 RNF148 RNF169 RNF2 RNF20 RNF215 RNF216 RNF40 RNF5 RNF6 ROBO3 RORA RORC RP1 RPA1 RRM1 RTN4IP1 RTN4RL2 RUNDC3B RXRG S100A6 SAA2 SACK1B SACK1C SACK1G SALL1 SAMHD1 SAP25 SARAF SATL1 SBK2 SC5D SCAMP1 SCARB1 SCD5 SCFD2 SCLY SCML4 SCO2 SCRT2 SDC4 SDCBP2 SDR39U1 SDR42E1 SEC16A SEC22A SEC23B SEL1L SEL1L3 SEMA3E SEMA3F SEMA3G SEMA4A SEMA6A SEPSECS SERP1 SERP2 SERPINB9 SERPINI2 SERTAD3 SERTAD4 SESN1 SESN3 SETD4 SFMBT2 SFR1 SFTA2 SFXN5 SGO1 SGPP2 SGSH SGSM2 SGTA SH3BP5L SH3GL1 SH3GL2 SH3GLB1 SH3RF1 SH3RF2 SH3RF3 SH3TC1 SIAH2 SIK3 SIKE1 SIL1 SIN3B SIPA1L3 SIRPA SKIC8 SKIL SLAMF6 SLC12A4 SLC12A6 SLC12A8 SLC1A6 SLC22A12 SLC22A6 SLC24A1 SLC24A5 SLC25A19 SLC25A27 SLC25A38 SLC25A4 SLC26A4 SLC27A6 SLC29A3 SLC2A2 SLC2A7 SLC33A1 SLC35A5 SLC35E3 SLC35F1 SLC37A2 SLC38A4 SLC39A2 SLC39A4 SLC39A5 SLC41A2 SLC43A3 SLC44A3 SLC44A4 SLC47A1 SLC47A2 SLC49A4 SLC4A10 SLC5A10 SLC5A8 SLC6A3 SLC6A6 SLC6A8 SLC71A2 SLC7A10 SLC7A7 SLC9A2 SLCO3A1 SLCO5A1 SLMAP SMAD5 SMAD7 SMARCD2 SMG8 SMIM22 SMYD1 SNED1 SNRNP25 SNTG1 SNX24 SNX5 SOBP SOCS5 SORBS2 SORCS2 SORT1 SOS1 SOSTDC1 SOX1 SOX8 SP4 SPAG11B SPAST SPATA21 SPC25 SPEG SPESP1 SPG7 SPHKAP SPMAP2 SPMIP8 SPRED1 SPRN SPRY3 SPSB4 SPTBN1 SPTBN4 SPTLC1 SPTSSB SQLE SREK1 SRGN SRPRA SSB SSH2 SSMEM1 STAU1 STIMATE STING1 STIP1 STRADA STXBP6 SULF1 SUMO1 SUN3 SUPV3L1 SUSD4 SUZ12 SVOP SYNE4 SYTL3 TACO1 TAF8 TANGO2 TANGO6 TAP1 TBC1D10B TBC1D22A TBC1D9 TBX15 TCAF1 TCHH TDRKH TECR TECRL TECTA TEK TENM2 TENM4 TENT2 TEPSIN TESK1 TESPA1 TET1 TEX10 TEX101 TEX22 TFAP2D TFF1 TGFBR2 TGFBRAP1 TGIF1 THBS3 THBS4 THOC2 THRB THSD1 TICAM1 TIMP4 TINAG TJP2 TJP3 TK2 TLCD3B TLR1 TLX3 TM4SF20 TMBIM6 TMCO2 TMEM123 TMEM126A TMEM129 TMEM132B TMEM138 TMEM161A TMEM167A TMEM169 TMEM184C TMEM185B TMEM248 TMEM263 TMEM33 TMEM45A TMEM47 TMEM63C TMEM67 TMEM88 TMPO TMPPE TNFAIP8 TNFRSF12A TNFRSF1B TNKS TNMD TNRC6B TNS3 TNS4 TOB1 TOB2 TOE1 TOM1L1 TOMM20L TOX TPPP3 TPRA1 TPRN TPSB2 TRAF7 TRAPPC12 TRAT1 TRIB3 TRIM2 TRIM23 TRIM28 TRIM46 TRIM52 TRIM62 TRIM65 TRIP11 TRPA1 TRPV6 TSC22D2 TSC22D4 TSEN15 TSEN2 TSHZ3 TSPAN7 TSPAN9 TSPO TSPO2 TSPYL4 TTC19 TTC39B TTC4 TTC9B TTC9C TTLL9 TTYH1 TUB TUBA1C TUBAL3 TUBB2B TUFM TULP1 TUSC1 TXLNA TXNDC2 TXNL4A TYMP TYMS UBE2I UBE4A UBP1 UBR4 UBR5 UBR7 UCMA ULK4 UMOD UNC45B UNC5CL UPB1 URM1 USP14 USP21 USP24 USP25 USP3 USP49 USP6NL USP7 UTP11 UTS2B UXS1 VAMP4 VAPB VAT1 VAX1 VEGFB VGF VMA21 VMAC VPS37D VPS39 VRK2 VSIG2 VSIG4 VWA5A WBP4 WDFY4 WDHD1 WDR11 WDR17 WDR5 WDR70 WDR72 WFDC1 WNK1 WNK2 WNK3 WNK4 WNT11 WNT4 WNT5A WNT5B WNT7A WNT8B WWP1 XAF1 XPNPEP2 XPO1 YAF2 YARS2 YOD1 YPEL2 YPEL5 YTHDC1 ZBTB11 ZBTB17 ZBTB18 ZBTB22 ZBTB24 ZBTB4 ZBTB41 ZBTB44 ZBTB45 ZBTB46 ZC3HC1 ZCCHC17 ZCCHC3 ZCCHC8 ZDHHC1 ZDHHC2 ZDHHC21 ZEB1 ZFAND3 ZFP3 ZFP37 ZFR ZFYVE19 ZGLP1 ZMPSTE24 ZNF319 ZNF483 ZNF512B ZNHIT1 ZNHIT2 ZNRF3 ZP1 ZW10 ZZEF1 ZZZ3
Column: Table1.xlsx-Supplementary_Table_1-JUN
Caption: Click here for additional data file

Genes (331): ABCA12 ABHD17C ACADL ACE2 ACP7 ACTB ADAM10 ADAM17 AKR1D1 ALDH1A3 ALOX12B ALYREF ANKRD50 AP1G1 APLP2 AQP3 AREG ARG1 ARNT ASAP1 ASPNAT ATF7IP ATP2C1 ATP6V0D1 ATP6V1A B4GALT1 BCAR3 BFSP1 BLCAP BNIPL BSG C1QC CALR CAMSAP2 CAPNS1 CAT CAVIN1 CBX3 CCNG1 CCNY CD44 CDC42BPA CDC50B CDCP1 CHMP4C CKAP4 CLIP4 CLTB CNFN COL17A1 COXFA4L2 CPA4 CPNE2 CRABP2 CTNND1 CTSD CTTN CXCR2 DAPK2 DCUN1D3 DDX3X DDX49 DEDD DEFB1 DEFB114 DEGS2 DENND2C DHCR24 DIP2B DOCK1 DSC1 DSC2 DSG3 DST DUSP1 DUSP14 DUSP7 DYNC1LI1 EAF1 ECM1 EHF EIF4B ELL2 ELOVL4 ENAH ENDOD1 ENO1 EPHX3 EPN3 EPS15 ESD EVPL FABP4 FADS3 FARSB FBLIM1 FBLN1 FETUB FLNA FLRT3 FOS FOSL1 FSCN1 FTH1 GALNT12 GALNT6 GAP43 GAPDH GAREM1 GATD1 GBA1 GIGYF2 GJA4 GKN1 GLRX GLTP GPAT3 GPR137B GRAMD1C GRHL2 GSAP GSK3B GSR GSTA1 GSTA4 HBEGF HDAC6 HMGA1 HMOX1 HNRNPU HNRNPUL1 HOMER3 HOOK1 HOXA1 HPGD HS3ST1 HSPA8 IDH1 IGF2BP1 IL36G IL36RN IRF6 ITGA6 ITGB1 ITGB4 ITPRID2 JAG1 JUP KCNN4 KCTD4 KDM5B KLF3 KLF5 KLF7 KLHDC4 KLHL18 KLK10 KLK11 KLK12 KLK6 KLK7 KLK8 KLK9 KRT13 KRT23 LAD1 LAMA3 LAMB3 LCE1B LPCAT1 LPCAT4 LY6E LYG1 LYPD5 MACF1 MAD1L1 MAEL MAGED2 MAL2 MAN2A1 MAPK6 MAU2 MBOAT1 MET MID1IP1 MMP10 MMP13 MMP3 MORF4L1 MPZL2 MRFAP1 MXD1 MYH6 MYO5B N4BP1 NARS1 NCSTN NFE2L2 NGF NHERF1 NIT1 NKIRAS2 NPTX1 NQO1 NUMB ODC1 OVOL1 PAK1 PAM PARD6G PARP12 PCDH7 PDCD6IP PDIA4 PDPN PDZK1IP1 PFKL PGK1 PHLDA1 PHLDA2 PIAS1 PIP5K1A PKM PLK2 PLK3 PMEPA1 PMM2 PPIF PPL PPP1R15A PRAG1 PRCC PRSS27 PRSS8 PRXL2B PTBP3 PTGES PTGS2 PTP4A1 PXK RAB31 RAB8B RALB RAP1GAP RBBP4 RBP2 RBPMS RFNG RHOV RNF39 RPL3 RPS6KA6 RRAS2 RRM2 RSL24D1 RUNX1 RUSC2 SACK1G SAMHD1 SEMA3C SEMA4D SEMA6D SEPHS2 SERPINB2 SET SGPP2 SHC1 SHROOM3 SKIL SLC20A1 SLC25A24 SLC26A11 SLC4A7 SLPI SOX15 SPINK5 SPINT1 SPNS2 SPRED3 SPRR2G SPTBN1 SQOR SRMS SSR3 STAP2 SULT2B1 TATDN2 TENT5B TGFBI TGM1 TGM5 THBS1 TLCD3A TLE3 TLE5 TMEM117 TMEM163 TMEM51 TMEM63B TMPRSS11A TMPRSS11B TMPRSS13 TNPO1 TOMM6 TPBG TPM1 TPM3 TPM4 TRIM16 TTC22 TWF1 UBASH3B UBE2Q2 UBL3 UBL7 UBN2 UCN2 UGCG UTRN VSNL1 WDR1 WFDC12 WFDC5 WNT4 XDH YOD1 YPEL3 YPEL5 YWHAG YWHAZ ZDHHC5
Column: Table1.xlsx-Supplementary_Table_1-C-FOS
Caption: Click here for additional data file

Genes (274): ABCA1 ABHD10 ACAT2 ACD ACLY ACOT7 ADAM8 ADGRG6 ADIRF AKAP12 ALOX15B ANGPTL4 ANO1 ANP32E ANPEP ANXA6 APOBEC3G AQP3 ARHGAP25 ARHGAP29 ATAD2 AXL B4GALT6 BCAP29 BDH1 BEX4 BLM BMAL2 BRCC3 C2CD2 CALU CAPRIN2 CCDC88A CCNG2 CDA CDC25A CDC27 CDC6 CDH4 CDT1 CENPE CENPU CHEK1 CHPT1 CIDEA CNTN1 COL17A1 COL8A1 COL9A3 CORO1A CTNNAL1 CXCL3 CXCL5 CYB5R2 CYP27B1 DCBLD2 DDAH1 DDX11 DKK1 DLC1 DNMBP DOCK4 DOCK9 DPYD DTL DUSP5 DUSP6 ECHDC3 EDNRA EFHD2 EGR1 EHD1 EHD4 EHF EIF4EBP2 EIF5A2 EMP3 EPCAM EPN3 EPS8 ERCC1 EREG ESM1 EXOSC2 FANCA FBXO17 FERMT1 FHOD1 FN1 FOS FOSL1 FOXA2 FOXD1 FRMD4A G0S2 GART GLDC GMNN GNG11 GOLIM4 GPSM3 GPX3 GRSF1 HBEGF HEY1 HIPK3 HMGA1 HMGB3 HMGCS1 HNRNPD HS3ST2 HSD17B2 IDH3A IER2 IER3 IFFO1 IL13RA2 INPP4B INSIG1 ISG20 ISL1 ITGA3 ITGA6 ITGB3BP ITGB4 IVD KCTD12 KHDRBS3 KHSRP KIAA0040 KIF14 KIFBP KRT18 KRT8 L1TD1 LAMC2 LBR LDLR LPIN1 LPXN LRP8 MAD2L1 MAFF MAOA MAP2K1 MAPK1 MAPK3 MAPKAPK3 MCL1 MCM10 MCM2 MGLL MIA MMP1 MOK MST1R MT1E MT1F MT1G MT1H MT1HL1 MT1X MT2A MUC5AC MVD NAB2 NASP NAV3 NCAPG NCAPH NEDD4L NOL6 NPDC1 NRCAM NRGN NRIP3 NRP1 NSD2 NT5C NT5E NTSR1 ORC6 PCDH7 PCLAF PDE1C PDLIM2 PGM3 PHLDA1 PHLDA2 PITPNC1 PKP2 PLAT PLEC PLEK2 PLK4 PLLP PLS1 POLE2 POLR3G POPDC3 POU2F2 PPAT PPBP PRRC2C PRSS2 PRSS21 PRSS3 PTPN1 PXN PYGB RAB3B RAC2 RASA3 RASIP1 RBCK1 RBM8A RFC3 RGCC RNF125 RRM2 S100A13 SCCPDH SCG5 SEC14L2 SERPINB1 SERPINB8 SERPINE2 SH2B3 SH2D2A SH3TC1 SHCBP1 SIGIRR SLC20A1 SLC2A3 SLC35G2 SLC43A3 SLC7A8 SLCO4A1 SLIT2 SMTN SMURF2 SORL1 SP110 SPATA20 STEAP1 STEAP1B STK39 SV2A SYNJ2 TAGLN3 TFAM TFB1M TFDP1 TFPI2 TGFA TGFBR2 TGM2 TIMP1 TIPIN TMEM97 TNFRSF6B TNIK TNNI3 TNS4 TOMM34 TSNAX TSPAN5 TXNRD1 VDR VEGFA VWA1 ZBED2 ZMYND8 ZWILCH
Column: Table1.xlsx-Supplementary_Table_1-ERK1_2
Caption: Click here for additional data file

Genes (1388): AAAS ABI1 ABI2 ABI3 ABITRAM ABL1 ABL2 ABLIM1 ABLIM2 ABLIM3 ABRAXAS1 ABRAXAS2 ACTA1 ACTB ACTBL2 ACTC1 ACTG1 ACTL6B ACTL7A ACTL7B ACTN1 ACTN2 ACTN3 ACTN4 ACTR2 ACTR3 ADD1 ADD2 ADD3 ADRA2A AFAP1 AGAP2 AGRN AIF1 AIF1L AJUBA AKAP11 AKAP13 AKAP9 ALDOA ALKBH4 ALMS1 ALOX15 AMOT AMOTL1 AMOTL2 ANG ANK1 ANK2 ANK3 ANKFN1 ANKRD1 ANKRD53 ANLN ANTXR1 ANXA1 AP1AR APC APC2 APOA1 APOE AQP1 ARAP1 ARAP3 ARC ARF1 ARF6 ARFGEF1 ARFGEF3 ARFIP1 ARFIP2 ARHGAP10 ARHGAP12 ARHGAP17 ARHGAP18 ARHGAP25 ARHGAP26 ARHGAP28 ARHGAP35 ARHGAP4 ARHGAP40 ARHGAP44 ARHGAP6 ARHGDIA ARHGDIB ARHGEF10 ARHGEF10L ARHGEF11 ARHGEF15 ARHGEF17 ARHGEF18 ARHGEF19 ARHGEF2 ARHGEF5 ARHGEF7 ARL2 ARL3 ARMC2 ARPC1A ARPC1B ARPC2 ARPC3 ARPC4 ARPC5 ARPC5L ARPIN ARRB1 ASAP3 ASB2 ASPM ATAT1 ATF2 ATP2C1 ATP8A2 ATRX ATXN3 ATXN7 AUNIP AURKA AURKB AURKC AUTS2 AVIL BAG4 BAIAP2 BAIAP2L1 BAIAP2L2 BBS2 BBS4 BCAR1 BCAS3 BCCIP BCL2 BCL6 BFSP1 BFSP2 BICD1 BICD2 BIN1 BIN3 BMERB1 BMP10 BORA BRCA1 BRCA2 BRK1 BRSK1 BRSK2 BRWD1 BRWD3 BST1 BST2 C15orf62 C2CD3 C9orf72 CALD1 CALR CAMSAP1 CAMSAP2 CAMSAP3 CAP1 CAP2 CAPG CAPN10 CAPN2 CAPN3 CAPN6 CAPZA1 CAPZA2 CAPZA3 CAPZB CARMIL1 CARMIL2 CASQ1 CASS4 CATIP CAV3 CAVIN3 CC2D2A CCDC120 CCDC13 CCDC170 CCDC187 CCDC39 CCDC40 CCDC57 CCDC6 CCDC61 CCDC63 CCDC66 CCDC68 CCDC69 CCDC78 CCDC8 CCDC88A CCDC88B CCDC88C CCIN CCL11 CCL13 CCL2 CCL21 CCL24 CCL26 CCL27 CCL3 CCL7 CCN2 CCNB1 CCNB2 CCNF CCP110 CCR7 CCSAP CCSER2 CD2AP CD47 CDC14A CDC14B CDC14C CDC20 CDC42 CDC42BPA CDC42BPB CDC42BPG CDC42EP1 CDC42EP2 CDC42EP3 CDC42EP4 CDC42EP5 CDH5 CDK1 CDK10 CDK2 CDK2AP2 CDK5 CDK5R1 CDK5RAP2 CDKN1B CECR2 CELSR1 CENATAC CENPA CENPE CENPH CEP120 CEP126 CEP131 CEP135 CEP152 CEP19 CEP192 CEP20 CEP250 CEP295 CEP350 CEP43 CEP44 CEP57 CEP63 CEP68 CEP70 CEP72 CEP97 CETN1 CETN2 CETN3 CFAP100 CFAP157 CFAP206 CFAP410 CFAP43 CFAP44 CFAP46 CFAP58 CFAP65 CFAP69 CFAP73 CFAP74 CFAP97D1 CFL1 CFL2 CFLAR CGNL1 CHD3 CHEK2 CHMP1A CHMP1B CHMP2A CHMP2B CHMP4B CHMP4C CHMP5 CHORDC1 CHP1 CIB1 CIT CKAP2 CKAP5 CLASP1 CLASP2 CLDN19 CLDN3 CLIC4 CLIP1 CLIP2 CLIP3 CLIP4 CLN3 CLN8 CLRN1 CLTC CNN1 CNN2 CNN3 CNP CNTLN CNTN2 CNTNAP1 CNTRL CNTROB COBL CORO1A CORO1B CORO1C CORO2B CORO6 CORO7 COTL1 CPAP CRACD CRIPT CRK CRMP1 CROCC CRYAB CSF1R CSF3 CSNK1A1 CSNK1D CSPG5 CSRP1 CSRP2 CSRP3 CTNNA1 CTNNA2 CTNNA3 CTNNB1 CTTN CUL3 CUL7 CUL9 CX3CL1 CXADR CXCL1 CXCL12 CYFIP1 CYFIP2 CYLC1 CYLC2 CYLD CYRIA CYRIB CYTH2 DAAM1 DAAM2 DAG1 DAPK3 DAW1 DBN1 DBNL DCLK2 DCTN1 DCTN2 DCTN6 DCX DES DEUP1 DIAPH1 DIAPH2 DIAPH3 DISC1 DIXDC1 DLC1 DLG1 DLGAP5 DMD DMTN DNAAF1 DNAAF10 DNAAF11 DNAAF19 DNAAF2 DNAAF3 DNAAF4 DNAAF5 DNAAF6 DNAAF8 DNAH1 DNAH17 DNAH5 DNAH7 DNAH8 DNAI1 DNAI2 DNAI3 DNAI4 DNAJB13 DNAJB6 DNAL1 DOCK2 DOCK7 DPYSL2 DPYSL3 DRC1 DRC2 DRC4 DRC9 DRG1 DSP DST DSTN DTNBP1 DVL1 DYNC1H1 DYNC1LI1 DYNC1LI2 DYNLT1 DYRK1A E2F4 ECT2 EDN1 EFHC1 EFHC2 EFNA5 EFS EHBP1 EHBP1L1 EHD2 ELMO1 ELMO2 ELMO3 ELN EML1 EML2 EML3 EML4 EMP2 ENAH EPB41 EPB41L1 EPB41L2 EPB41L3 EPB41L4A EPB41L4B EPB41L5 EPB42 EPHA1 EPHA3 EPHA5 EPPK1 EPS8 ERBIN ERMN ESAM ESPL1 ESPN ESPNL EVL EVPL EVPLL EZR F11R F2RL1 FAM107A FAM171A1 FARP1 FARP2 FAT1 FBXO5 FBXW11 FCHSD1 FCHSD2 FER FERMT2 FES FGD1 FGD2 FGD3 FGD4 FGD5 FGD6 FGF10 FGF13 FGF7 FHDC1 FHL3 FHOD1 FHOD3 FIGN FIGNL1 FIGNL2 FITM2 FKBP4 FLII FLNA FLNB FLNC FMN1 FMN2 FMNL1 FMNL2 FMNL3 FOXJ1 FRMD3 FRMD5 FRMD6 FRMD7 FSCN1 FSCN2 FSCN3 FSD1 FSIP2 FTCD FZD10 GAB1 GABARAP GADD45A GAN GAPDH GAS2 GAS2L1 GAS2L2 GAS2L3 GAS7 GBA2 GCC2 GDPD2 GFAP GHRL GHSR GIT1 GJA1 GMFB GMFG GNAI1 GOLGA2 GOLGA8B GPM6B GPR35 GPR65 GPSM2 GRB2 GRHL3 GSK3B GSN HAUS1 HAUS2 HAUS3 HAUS4 HAUS5 HAUS6 HAUS7 HAUS8 HAX1 HCK HCLS1 HDAC3 HDAC6 HDGFL3 HEPACAM2 HIP1 HIP1R HLA-DRB1 HNRNPU HOATZ HOOK1 HOOK2 HOOK3 HRAS HRG HSP90B1 HSPA1A HSPA1B HTT HYDIN ICAM1 ID1 IFT172 IFT54 IFT56 IKBKB ILK INA INCENP INF2 INO80 INPP5J INPP5K INPPL1 INSC INSRR INTS13 IQANK1 IQCJ-SCHIP1 IQGAP1 IQGAP2 IQGAP3 IQSEC1 IQSEC2 IQSEC3 ITGB1 ITGB1BP1 ITGB5 ITPKA JAK2 JAM3 JHY JMY KANK1 KANK3 KANK4 KASH5 KAT2A KAT2B KATNA1 KATNAL1 KATNAL2 KATNB1 KATNBL1 KBTBD13 KCTD13 KHDC3L KIAA0753 KIAA1614 KIF11 KIF15 KIF18A KIF18B KIF19 KIF20A KIF23 KIF24 KIF25 KIF2A KIF2B KIF2C KIF3A KIF3B KIF4A KIF4B KIFC1 KIFC2 KISS1 KIT KIZ KLHL1 KLHL17 KLHL20 KLHL24 KLHL41 KNSTRN KPNB1 KPTN KRAS KRT13 KRT14 KRT15 KRT16 KRT17 KRT18 KRT19 KRT2 KRT20 KRT25 KRT3 KRT31 KRT4 KRT5 KRT6A KRT6B KRT6C KRT71 KRT74 KRT76 KRT8 KRT84 KRT9 LARP4 LATS1 LCP1 LDB3 LIMA1 LIMCH1 LIMD1 LIMK1 LIMK2 LLGL1 LLGL2 LMNA LMOD1 LMOD2 LMOD3 LORICRIN LPAR1 LRCH3 LRGUK LRP1 LRRC49 LSM14A LURAP1 LZTS2 MACF1 MAD2L1 MAD2L2 MAEA MAGEL2 MAP10 MAP1A MAP1B MAP1S MAP2 MAP3K20 MAP4 MAP6 MAP6D1 MAP7 MAP7D1 MAP7D2 MAP7D3 MAP9 MAPK1 MAPK15 MAPK3 MAPRE1 MAPRE2 MAPRE3 MAPT MARCKS MARCKSL1 MARK1 MARK2 MARK3 MARK4 MAST1 MAST2 MAST3 MAST4 MCIDAS MCPH1 MCU MDK MECP2 MEF2A MEIG1 MET MICAL1 MICAL2 MICAL3 MICALL2 MID1 MID1IP1 MINK1 MISP MKKS MKLN1 MLH1 MLST8 MNMIP1 MNS1 MOS MPDZ MPRIP MRAS MRTFA MSN MSRB1 MSRB2 MTCL1 MTM1 MTOR MTPN MTSS1 MYADM MYBL2 MYCBP2 MYH10 MYH11 MYH14 MYH3 MYH6 MYH9 MYL2 MYLK3 MYO15A MYO18A MYO19 MYO1A MYO1B MYO1C MYO1D MYO1E MYO1F MYO1G MYO1H MYO5A MYO5B MYO5C MYO6 MYO7A MYO7B MYOC MYOM2 MYOZ1 MYOZ2 MYPN MZT1 NAA80 NAV1 NAV3 NCK1 NCK2 NCKAP1 NCKAP1L NCKAP5 NCKAP5L NCKIPSD NCOR1 NDC80 NDE1 NDEL1 NEB NEBL NECTIN2 NEDD9 NEFH NEFL NEFM NEK2 NEK6 NEK7 NES NEURL1 NEXN NF1 NF2 NHERF1 NIN NINL NISCH NLGN1 NLRP5 NOS1AP NOTCH2 NOX4 NPHP1 NPHP4 NPHS1 NPHS2 NPM1 NRAP NRK NRP1 NSFL1C NTF3 NTMT1 NTRK3 NUAK2 NUBP1 NUDC NUF2 NUMA1 NUP62 NUSAP1 OBSCN OBSL1 OCLN ODAD1 ODAD2 ODAD3 ODAD4 ODAM ODF2 OOEP OPHN1 OR2A4 P2RX7 PACSIN1 PACSIN2 PACSIN3 PADI6 PAFAH1B1 PAK1 PAK2 PAK3 PAK4 PAK5 PAK6 PALLD PALM PAM PARD3 PARD3B PARD6A PARD6B PARD6G PARP3 PARVA PARVB PARVG PATJ PAWR PAX6 PCLAF PCLO PCM1 PCNT PDCD6IP PDCL3 PDGFA PDGFRA PDGFRB PDLIM1 PDLIM2 PDLIM3 PDLIM4 PDLIM5 PDLIM7 PDPK1 PDXP PDZD8 PEAK3 PEX14 PFDN2 PFN1 PFN2 PFN3 PFN4 PGM5 PHACTR1 PHACTR2 PHACTR3 PHACTR4 PHIP PHLDB1 PHLDB2 PHPT1 PIBF1 PICK1 PIK3CA PIK3R1 PIP5K1A PIP5K1C PKD1 PKD2 PKHD1 PKP1 PKP2 PLA2G1B PLA2G3 PLCE1 PLD2 PLEC PLEK PLEK2 PLEKHG2 PLEKHH2 PLK1 PLK2 PLK3 PLK4 PLS1 PLS3 PLXNA3 PLXNB1 POC1B POF1B POLDIP2 PPARGC1B PPFIA1 PPL PPM1E PPM1F PPP1R12A PPP1R9A PPP1R9B PPP2R3C PRC1 PREX1 PRICKLE4 PRKAA1 PRKAA2 PRKAR1A PRKCD PRKCE PRKCI PRKCZ PRKG1 PRKN PROX1 PRPF40A PRPH PRUNE1 PSRC1 PSTPIP1 PSTPIP2 PTGER4 PTK2 PTK2B PTK7 PTPA PTPN1 PXN PYCARD RAB11A RAB13 RAC1 RAC2 RAC3 RACGAP1 RAE1 RAF1 RALA RAN RANBP10 RANBP9 RANGRF RAP1GDS1 RAP2A RAPGEF3 RASA1 RASSF1 RASSF7 RBM14 RCC1 RDX RFLNA RFLNB RGCC RGS14 RGS4 RHOA RHOB RHOBTB1 RHOBTB2 RHOBTB3 RHOC RHOD RHOF RHOG RHOH RHOJ RHOQ RHOU RHPN2 RICTOR RMDN1 RND1 RND2 RND3 RNF19A RNF4 ROCK1 ROCK2 RP1 RP1L1 RPS3 RSPH1 RSPH4A RSPH6A RSPH9 RTKN RTTN RUFY3 S100A10 S100A8 S100A9 S1PR1 S1PR2 SAC3D1 SACK1H SAMD14 SAPCD2 SASS6 SAXO1 SAXO2 SAXO6 SBDS SCIN SDAD1 SDC4 SDCBP SDCCAG8 SEMA3E SEMA5A SEMA6A SENP6 SEPTIN1 SERPINF2 SETD2 SETD3 SFRP1 SGO1 SH2B2 SH3BP1 SH3D19 SH3KBP1 SHANK1 SHANK3 SHC1 SHH SHROOM1 SHROOM2 SHROOM3 SHROOM4 SHTN1 SIGLEC15 SIK3 SIPA1 SIPA1L1 SIPA1L3 SIX4 SKA1 SKA2 SKA3 SLAIN1 SLAIN2 SLC16A1 SLC39A12 SLC9A1 SLIT2 SLK SMAD3 SMAD4 SMC1A SMC3 SMIM22 SMTN SMTNL1 SMTNL2 SNCA SNX9 SOD1 SON SORBS1 SORBS2 SORBS3 SOX9 SPAG1 SPAG16 SPAG17 SPAG5 SPAST SPATA4 SPATA7 SPATC1L SPC25 SPDL1 SPECC1 SPECC1L SPEF1 SPEF2 SPICE1 SPIRE1 SPIRE2 SPRY1 SPRY2 SPRYD3 SPTA1 SPTAN1 SPTB SPTBN1 SPTBN2 SPTBN4 SPTBN5 SRC SRF SRGAP2 SRGAP2C SS18 SSH1 SSH2 SSH3 SSX2IP STAG1 STAG2 STAP1 STARD13 STARD8 STARD9 STIL STMN1 STMN2 STMN3 STMN4 STMND1 STRIP1 STRIP2 SUN1 SUN2 SVIL SWAP70 SYDE1 SYNE3 SYNM SYNPO SYNPO2 SYNPO2L TAC1 TACC1 TACC2 TACC3 TACSTD2 TAOK1 TAOK2 TBCD TBCE TBCEL TBCK TCAP TCHH TEK TEKT2 TENM1 TESK1 TESK2 TF TGFB3 TGFBR1 THSD7A THSD7B THY1 TJP1 TLE6 TLN1 TLN2 TMEFF2 TMEM67 TMOD1 TMOD2 TMOD3 TMOD4 TMSB10 TMSB15A TMSB15B TMSB4X TMSB4Y TNF TNFAIP1 TNFAIP3 TNIK TNKS TNNT1 TNNT2 TNNT3 TNXB TOGARAM1 TOGARAM2 TOR1A TPGS1 TPM1 TPM2 TPM3 TPM4 TPPP TPPP2 TPPP3 TPR TPX2 TRDN TRIM27 TRIM32 TRIM36 TRIM37 TRIM46 TRIM54 TRIOBP TRIP10 TRPM2 TRPM7 TRPV4 TSC1 TSPAN32 TTBK2 TTC12 TTC17 TTC8 TTK TTL TTLL1 TTLL11 TTLL13 TTLL2 TTLL3 TTLL4 TTLL5 TTLL6 TTLL7 TTLL9 TTN TUBA1A TUBA1B TUBA1C TUBA3C TUBA3D TUBA3E TUBA4A TUBA4B TUBA8 TUBAL3 TUBB TUBB1 TUBB2A TUBB2B TUBB3 TUBB4A TUBB4B TUBB6 TUBB8 TUBB8B TUBD1 TUBE1 TUBG1 TUBG2 TUBGCP2 TUBGCP3 TUBGCP4 TUBGCP5 TUBGCP6 TWF1 TWF2 TXNDC9 TYROBP UBE2B UBXN2B UGT8 ULK4 USH1C USP33 UTRN UVRAG UXT VAMP4 VASP VCP VIL1 VILL VIM VPS4A VPS4B VPS54 WAS WASF1 WASF2 WASF3 WASHC1 WASHC2C WASHC3 WASHC5 WASL WDPCP WDR1 WDR62 WDR73 WEE1 WHAMM WIPF1 WNT11 WNT3A WNT4 WRAP73 WTIP XIRP1 XIRP2 XRCC2 YEATS4 YIF1B ZBED3 ZMYM3 ZMYM4 ZMYM6 ZMYND10 ZNF135 ZNF207 ZPR1 ZRANB1 ZW10 ZYX
Column: Table1.xlsx-Supplementary_Table_1-CYTOSKELETON_ORGANIZATION
Caption: Click here for additional data file

Paper: PMC9195629
